Paper: PMC12080243
Source: Rummagene, which extracts columns of genes from supplementary tables. Genes are given as human symbols even where the study used another organism, and not in the table's order.

Column: es4c05602_si_001.pdf-0-S4
Genes (9): RPS15 RPS16 RPS17 RPS18 RPS19 RPS20 RPS21 RPS23 RPS5

Column: es4c05602_si_001.pdf-1-S24
Genes (6): FAU RPS25 RPS26 RPS27 RPS28 RPS29
